Paper: PMC4592257
Gene lists read by software from the paper's tables and supplementary files (Rummagene). Names were converted to human gene symbols, whatever the organism studied; row order is not kept.

Column: pone.0139716.s001.docx-0-Nearest_gene
Caption: genetic association with FEV1. The result of the seven associated SNPs is shown in **S1 Table**  Family-based association result for FEV1 in the discovery stage (participants without known respiratory disease only).(DOCX)  Click here for additional data file
Genes (5): GALR1 MAD2L1 MAGI1 TMEM132C UNC93A
